Paper: PMC6312352
Source: Rummagene, which extracts columns of genes from supplementary tables. Genes are given as human symbols even where the study used another organism, and not in the table's order.

Column: ppat.1007484.s017.xlsx-Sheet1-Unnamed_1; ppat.1007484.s017.xlsx-Sheet1-Unnamed_8
Caption: Protein quantification by western blot.(XLSX)  Click here for additional data file
Genes (9): CCND1 GAPDH HK2 IFI27 LDHA PRKAA1 RPS6KB1 SLC2A1 VEGFA
